Source: Rummagene, which extracts columns of genes from supplementary tables. Genes are given as human symbols even where the study used another organism, and not in the table's order.

Genes (356): NRK, ALDH5A1, OTULINL, ANTXR2, KCTD14, GPR183, AMPD3, POLE2, MYLK, SGO1, GATA1, PGR, CD37, CALML4, PERP, RNPEP, CLCA2, RNF150, CDCP1, PLCL1, ZG16, SLC7A7, TGM2, RAB40B, LPAR6, RORB, LAMP2, PBX3, LUZP1, IL6ST, SYNM, OXR1, PLXDC2, MUC1, CPNE8, SNX24, GHR, SATB1, WWTR1, RAD54L, NCF1, HIF1A, CDKN1B, HOMER1, CDCA5, COL4A1, LPL, CNTRL, PHLDB2, PIK3R1, VCAM1, PLEK, MYOF, CFP, RGS7BP, PDGFD, NEO1, TDRD9, ITGA4, FHDC1, TENT5C, NABP1, MEF2C, GDA, PTPRK, PPP1R16B, ETFBKMT, MTHFD2, EXOC6B, NT5C3A, ENPP5, TLCD4, TMEM158, ASPA, PAWR, BLTP3B, PNN, CHEK1, EHD3, PROS1, ABCA5, CLEC1A, KDR, SLAMF1, GEM, PIM2, FAT1, AP1S2, PLK2, KCNK6, CREBL2, ADCY6, MMP14, CDC6, NRG4, BMP4, SEMA7A, DENND5B, COQ8A, KLHL4, FHL1, CLCA1, PAK6, PFN2, MLEC, SFRP1, LGALS1, EPAS1, CDCA2, CASP12, RDH10, ADGRG2, MCM5, C4A, HOXB5, HNF4A, CSF2RB, TNFRSF13C, MAF, STXBP4, GADD45G, PTGER4, BCL3, CAVIN2, PLSCR2, ANXA2, ARHGAP15, PRNP, CTSW, EPCAM, COL16A1, ARHGAP6, KLF1, PRTN3, DHX40, AJUBA, BMPR2, PTGR1, ISCA1, THBD, SDC4, CDCA8, SYCE2, TNFAIP2, CARD10, ARHGAP29, NDRG1, LST1, SELP, RBM19, NAV1, SLC22A3, TM6SF1, IRF2BPL, ARHGAP5, TBC1D8, PTGER3, BCL6, GCA, TP53, CXCR4, IL15, CAMKK1, CTTNBP2NL, SBSPON, CD55, PLK4, KNTC1, FAP, BAZ1B, VLDLR, MAB21L2, MINDY1, AK1, KIF21A, CGAS, NXNL2, VWF, SOCS3, TRPC1, CITED2, MAPK12, LRATD2, CYYR1, TMTC2, RAMP2, CCNJ, NTF3, CAMK1D, JAG1, CTR9, IRF6, ECT2, CD34, SH2D5, COL4A2, TM4SF1, FFAR2, RAD51AP1, ARHGAP30, B3GALT1, ACP3, CREBBP, PBX1, CD302, KPNA4, RPS6KA3, GPR4, EPDR1, DHRS3, PLSCR1, TXNRD1, TRIM47, JAM2, CBR3, RBM5, PLAC8, DNMT3B, C4B, PRCP, ART4, SAT1, LDHD, PRKD1, SGK1, HMGA2, ETS1, EVC2, EZH1, LRR1, CYB561, EBI3, BMPR1A, DUSP4, FADS3, S100A6, CENPK, DNMT3A, ST3GAL6, LSR, IL22RA2, TACSTD2, NEDD4, DOCK9, KNL1, PRIM1, RIPK4, EPHX1, GPR146, EYA4, EXOC3L2, NCKAP1, CLU, CLEC7A, RHOBTB3, ESPL1, CAPS2, DSG2, CCBE1, PKP2, XDH, SELL, HOXB3, MLLT3, SLC28A2, SOCS2, EIF4G1, P2RY14, CYP26B1, MPO, DDR1, NCF4, MGST1, CENPN, ALCAM, GPLD1, TOX, MARVELD2, KIAA1217, ITGB3, PCLO, FAM169A, TPX2, LHFPL2, ZNF431, SLC6A15, SCD, LIG1, EFCAB7, OCLN, FYB1, SYNCRIP, ARMCX4, PCDHB16, CEP350, ST3GAL1, JAKMIP1, TIMELESS, CYTIP, ATIC, COTL1, NPDC1, TNFSF10, NUPR1, BHLHE40, CLDN5, RNF220, CYSLTR2, CTSE, VMP1, WWP2, TENT5A, DSCC1, MAP2K7, ARHGEF28, ALDH1A1, NTN4, UGT1A5, CCNE2, GALNT6, CD38, MYOM1, RNASE6, SYK, MMRN1, UGT1A1, SULT1A1, GSTM2, UGT1A10, PANK1, PRUNE2, MMP2, RARB, GPRIN2, NCAPG, CPD, RUNX1T1, PIP5K1B, SBF2, ABCA4, RHOJ, KIF23, OSMR, TC2N, UBTF, CDT1, RASSF4, CYP11A1, MELK, MATN4, YPEL2, UGT1A9, RBPMS2, AMOTL2, ITGA6, ID2
Column: JEM_20192283_TableS2.xlsx-TableS2A-Unnamed_1
Caption: partial attenuation of the aging signature (Wahlestedt et al., 2013; Fig. 4 A and **Table S2**)  shows GSEA analysis using up-regulated and down-regulated gene sets in Aged HSCs and a summary of pathway analysis data of five cluster genes  Click here for additional data file

Paper: PMC7690939
